Paper: PMC8966686
Source: Rummagene, which extracts columns of genes from supplementary tables. Genes are given as human symbols even where the study used another organism, and not in the table's order.

Column: fimmu-13-862828.nxml--Genes_1
Caption: including ten genes that were differentially expressed both at mRNA and protein levels ( **Table 2**)  Ten genes were significantly differentially expressed both in mRNA and proteins levelsACSLLGALS9BCAT2CTSCCD40COL18A1CTSVMRC2NT5EPLAUR
Genes (12): ATG5, DHCR7, FADD, FASN, HMGCR, IRF7, JUN, MAP3K7, MAVS, RIGI, SCD, ULK1

Column: fimmu-13-862828.nxml--Genes
Genes (9): BCAT2, CD40, COL18A1, CTSC, CTSV, LGALS9, MRC2, NT5E, PLAUR
